Paper: PMC10017705 (part 1 of 2)
Gene lists read by software from the paper's tables and supplementary files (Rummagene). Names were converted to human gene symbols, whatever the organism studied; row order is not kept.

Column: 41467_2023_36983_MOESM4_ESM.xlsx-04_Sun_et_al-gene
Caption: a meta-map, we first defined cell clusters by processing all datasets individually using Seurat v4.**1**  Supplementary Data 1
Genes (2348): A2M, AADAC, AAK1, AAMDC, AASS, ABCA1, ABCA10, ABCA5, ABCA6, ABCA8, ABCA9, ABCB11, ABCB7, ABCC9, ABCD3, ABHD5, ABI3BP, ABL1, ABL2, ABLIM1, ABLIM2, ABTB3, ACACB, ACADM, ACADSB, ACAP1, ACAP3, ACER2, ACHE, ACKR1, ACKR3, ACO1, ACOT11, ACOT13, ACP6, ACSL1, ACSL4, ACSS2, ACSS3, ACTA1, ACTB, ACTG1, ACTN1, ACTN2, ACTN3, ACTN4, ACTR3, ACVR1C, ACYP2, ADAM12, ADAM15, ADAM19, ADAM28, ADAMTS1, ADAMTS12, ADAMTS15, ADAMTS2, ADAMTS4, ADAMTS5, ADAMTS6, ADAMTS9, ADAMTSL4, ADCY2, ADCY4, ADCY5, ADD3, ADGRD1, ADGRE5, ADGRF5, ADGRL4, ADH1B, ADIPOQ, ADIPOR2, ADK, ADNP2, ADPRHL1, ADRA1A, AEBP1, AFDN, AFF1, AFF4, AGAP1, AGBL1, AGFG1, AGL, AGO2, AHCYL1, AHNAK, AHNAK2, AIG1, AK1, AKAP1, AKAP12, AKAP13, AKAP6, AKAP9, AKNA, AKR1C1, AKR1C2, AKT3, ALCAM, ALDH1A2, ALDH1L1, ALG10B, ALG13, ALPK2, ALPK3, AMER1, AMPD1, AMPD2, ANAPC16, ANGPTL1, ANGPTL2, ANGPTL4, ANK1, ANK2, ANK3, ANKFY1, ANKH, ANKRD11, ANKRD13C, ANKRD13D, ANKRD17, ANKRD23, ANKRD26, ANKRD28, ANKRD36C, ANKRD44, ANKRD46, ANKS1B, ANKS3, ANO2, ANO5, ANO6, ANTXR2, ANXA1, ANXA2, ANXA5, AOAH, AOPEP, AOX1, AP3B1, AP3M2, AP5S1, APBB1IP, APBB2, APOD, APOE, APOL6, APOLD1, APOO, APP, AQP7, ARAP2, ARAP3, ARFGAP2, ARGLU1, ARHGAP10, ARHGAP15, ARHGAP21, ARHGAP23, ARHGAP24, ARHGAP26, ARHGAP28, ARHGAP29, ARHGAP31, ARHGAP45, ARHGAP6, ARHGDIB, ARHGEF12, ARHGEF15, ARHGEF26, ARHGEF3, ARID1B, ARID4B, ARID5A, ARID5B, ARIH1, ARL13B, ARL15, ARL4C, ARL5A, ARPP21, ARRB2, ART1, ART3, ASAP1, ASAP2, ASB14, ASB15, ASB2, ASB4, ASB5, ASF1A, ASH1L, ASPH, ASTL, ASTN2, ATF3, ATF4, ATF6, ATF7IP, ATM, ATOSA, ATP11A, ATP11C, ATP13A3, ATP1A1, ATP1A2, ATP1B1, ATP1B3, ATP1B4, ATP2A1, ATP2A2, ATP2B1, ATP5F1B, ATP6AP1, ATP6V0D1, ATP8A1, ATP8B1, ATP8B4, ATRN, ATRNL1, ATRX, ATXN1, AUH, AUTS2, AVIL, AXL, AZIN1, B2M, B3GALNT2, B4GALT5, BACE2, BACH2, BAG3, BANP, BATF, BAZ1A, BAZ2B, BCAM, BCAS3, BCL11B, BCL2, BCL2L1, BCL2L13, BCL3, BCL6, BCLAF1, BCLAF3, BCR, BEST3, BHLHE41, BICC1, BICDL1, BIN1, BIRC3, BIRC6, BMAL1, BMP1, BMP6, BMPER, BMPR2, BMX, BNC2, BOC, BOD1, BPGM, BRAF, BRF1, BRWD1, BTAF1, BTBD9, BTK, BTN2A1, BTNL9, BUB3, C1R, C1S, C1orf21, C2CD2, C2CD5, C3, C4orf54, C6orf136, C9orf72, CA8, CAB39L, CACHD1, CACNA1A, CACNA2D1, CACNA2D3, CACNG1, CADM2, CADM3, CADPS2, CALCRL, CALD1, CALM1, CALM3, CALN1, CALR, CAMK1D, CAMK2A, CAMK2B, CAMK2D, CAMK4, CAMSAP2, CAMTA2, CAND2, CAP2, CAPS2, CAPZA1, CAPZB, CARD11, CARMIL1, CASK, CASP4, CASP8, CAST, CAT, CAVIN1, CBLB, CCDC138, CCDC154, CCDC18, CCDC28A, CCDC3, CCDC57, CCDC80, CCDC88B, CCDC88C, CCDC91, CCN2, CCN5, CCND3, CCNH, CCNL1, CCSER1, CCSER2, CCT5, CCZ1B, CD1C, CD2, CD200R1, CD226, CD24, CD247, CD248, CD28, CD34, CD36, CD3D, CD3E, CD3G, CD44, CD47, CD53, CD55, CD58, CD6, CD63, CD69, CD81, CD9, CD96, CDC14A, CDC14B, CDC27, CDC42BPA, CDC42EP4, CDC42SE2, CDH11, CDH12, CDH13, CDH20, CDH23, CDH5, CDIN1, CDK17, CDK5RAP2, CDKAL1, CDKN1A, CDKN1B, CDON, CDS2, CECR2, CELF1, CELF2, CEMIP2, CEP128, CEP131, CEP170, CEP192, CEP250, CEP350, CEP57L1, CEP85, CEP85L, CEPT1, CFAP69, CFD, CFH, CFLAR, CHCHD10, CHD1, CHD2, CHD9, CHIC2, CHL1, CHP1, CHRDL1, CHST11, CHSY1, CIDEA, CILK1, CILP, CKM, CKMT2, CLASP1, CLASP2, CLCN1, CLCN3, CLCN5, CLDN15, CLEC1A, CLEC2D, CLIC4, CLIP1, CLIP4, CLK1, CLSTN2, CLTCL1, CLU, CMBL, CMIP, CMSS1, CMYA5, CNOT6L, CNST, CNTN5, CNTNAP2, CNTNAP3, CNTNAP3B, COBL, COBLL1, COG6, COG7, COL10A1, COL12A1, COL15A1, COL19A1, COL1A1, COL1A2, COL25A1, COL3A1, COL4A1, COL4A2, COL4A3, COL4A4, COL5A1, COL5A2, COL6A1, COL6A2, COL6A3, COLGALT2, COMMD10, COPA, COQ8A, CORO1A, CORO2A, CORO6, COX18, COX7A1, COX7B, CPE, CPEB3, CPEB4, CPED1, CPM, CPNE8, CPQ, CPXM2, CREB3L2, CREB5, CREM, CRIM1, CRIP1, CRISPLD2, CRTAC1, CRY1, CRY2, CRYBG1, CRYBG3, CSAD, CSF2RB, CSF3, CSGALNACT1, CSMD1, CSNK1A1, CSPG4, CSPP1, CSRP2, CSRP3, CST3, CSTF1, CTH, CTIF, CTNNA1, CTNNA2, CTNNA3, CTSB, CTSK, CTSL, CTSS, CTTNBP2NL, CUL3, CUX1, CWC27, CWF19L2, CXCL12, CXCL14, CXCL2, CXCR4, CYB561D1, CYB5R1, CYB5R3, CYBA, CYBRD1, CYLD, CYP1B1, CYP26B1, CYP4B1, CYP7B1, CYRIB, CYSLTR1, CYTH1, CYTH4, CYTIP, CYYR1, DAAM1, DAB1, DACH1, DAG1, DAO, DAPK2, DAPP1, DBN1, DBR1, DCAF5, DCAF6, DCC, DCLK1, DCN, DCTN4, DCUN1D1, DDAH2, DDI2, DDR2, DDX17, DDX3X, DDX5, DECR1, DEK, DENND11, DENND1B, DENND2B, DENND2C, DENND2D, DENND4A, DENND4B, DENND5A, DEPP1, DEPTOR, DES, DGCR8, DGKA, DGKD, DGKI, DHRS3, DHX8, DIAPH1, DIAPH2, DIPK1A, DIPK2B, DISC1, DLC1, DLG2, DLGAP1, DMD, DNAJB1, DNAJB2, DNAJC18, DNHD1, DNM1, DNM3, DOC2B, DOCK10, DOCK11, DOCK2, DOCK4, DOCK8, DOCK9, DOK2, DPEP2, DPF3, DPP10, DPP6, DPYD, DPYSL2, DPYSL3, DRC8, DSCAM, DST, DTHD1, DTNA, DUSP1, DUSP10, DUSP11, DUSP26, DVL2, DYRK1A, EBF1, EBF2, ECHDC2, ECHS1, ECM1, ECM2, ECPAS, EEF1A1, EEF2, EEPD1, EFEMP1, EFEMP2, EFNA5, EFNB2, EGF, EGFL7, EGFR, EGR1, EHBP1, EHD4, EHHADH, EIF1, EIF3A, EIF4G3, EIF5, ELANE, ELF1, ELF2, ELK3, ELL2, ELMO1, ELMOD3, ELOVL5, ELOVL7, ELP2, ELSPBP1, EMB, EMC10, EMCN, EME2, EML4, EMP1, EMP3, ENDOD1, ENG, ENPEP, ENPP2, ENTPD1, ENTREP1, EPAS1, EPB41L2, EPB41L3, EPB41L4A, EPB41L4B, EPC1, EPHA3, EPHA4, EPHB4, EPHX1, EPM2A, EPRS1, EPS8, ERBB2, ERBB4, ERBIN, ERC1, ERC2, ERG, ERLIN2, ERN1, ERRFI1, ESR1, ESR2, ESRRG, ESYT2, ETF1, ETS1, ETS2, ETV6, EVA1C, EXOC4, EXOC6, EXOC6B, EXT1, EYA2, EYA4, EYS, EZR, FABP4, FADS3, FAF1, FAM107B, FAM110B, FAM13A, FAM168A, FAM169A, FAM180B, FAM185A, FAM193B, FAM20C, FAM241A, FAM76B, FASTKD2, FAT1, FAT4, FBF1, FBLN1, FBLN2, FBLN5, FBN1, FBP2, FBXL17, FBXL7, FBXO11, FBXO32, FBXO33, FBXO40, FBXW7, FCGRT, FCHSD2, FER, FES, FEZ2, FGD3, FGD4, FGF10, FGF13, FGF14, FGF7, FGFR1, FGL2, FH, FHDC1, FHIP1A, FHIP1B, FHIT, FHL1, FHL3, FHOD3, FIGN, FILIP1, FILIP1L, FKBP9, FLI1, FLNB, FLNC, FLT1, FMNL1, FMO2, FN1, FNBP1, FNBP4, FNDC1, FNDC3B, FNIP2, FOS, FOSB, FOSL1, FOSL2, FOXK2, FOXN3, FOXO1, FOXO3, FOXP2, FREM1, FRK, FRMD4A, FRMD4B, FRYL, FSD1L, FSTL1, FSTL3, FTH1, FTL, FXR1, FYB1, FYCO1, FYN, G3BP2, GAB1, GAB2, GABARAPL1, GABRE, GADL1, GALNT1, GALNT13, GALNT15, GALNT17, GALNT2, GALNTL6, GAS1, GAS6, GAS7, GATA3, GBE1, GBF1, GBX1, GCH1, GCLM, GCNA, GEM, GFPT2, GGCX, GHR, GIMAP4, GIMAP7, GLS, GLUL, GMDS, GMPPB, GMPR, GNA13, GNA14, GNAI1, GNAQ, GNG2, GOLGA4, GPAM, GPAT3, GPATCH8, GPC5, GPC6, GPCPD1, GPHN, GPM6A, GPNMB, GPR171, GPR174, GPR183, GPRC5A, GPRIN3, GPX3, GRAMD1B, GRAP2, GRB10, GRB2, GRHL1, GRID2, GRIP2, GRK3, GRK5, GSAP, GSE1, GSK3B, GSN, GTF2I, GUCY1A1, GULP1, GYG1, GYG2, GYS1, H1-10, H2AZ2, H3-3B, HAS1, HAS2, HCLS1, HDAC10, HDAC9, HDGFL3, HECTD1, HEG1, HELB, HERC1, HERC6, HERPUD2, HES4, HEXIM1, HIBCH, HIP1, HIPK2, HIPK3, HIVEP2, HK2, HLA-A, HLA-C, HLA-E, HMCN1, HMG20A, HNRNPA2B1, HNRNPA3, HNRNPC, HNRNPR, HNRNPU, HOMER1, HOOK2, HORMAD1, HOXD3, HRH1, HSD3B7, HSDL2, HSF2, HSP90AA1, HSP90AB1, HSPA1A, HSPB1, HSPB7, HSPB8, HSPD1, HSPG2, HSPH1, HTR6, HTRA1, HTRA3, HUNK, HYCC2, ICA1, ICA1L, ICAM1, ICE2, ICOS, ID1, ID4, IER2, IFI16, IFI44L, IFITM3, IFRD1, IFT20, IGF1, IGFBP3, IGFBP4, IGFBP5, IGFBP6, IGFBP7, IGSF6, IKBKB, IKZF1, IL10RA, IL15, IL16, IL18R1, IL1B, IL1R1, IL1RAPL1, IL1RAPL2, IL21R, IL2RA, IL2RB, IL33, IL6, IL6R, IL6ST, IL7R, ILRUN, IMMP2L, INPP1, INPP4A, INPP4B, INPP5B, INPP5D, INSR, IQCJ-SCHIP1, IQGAP1, IQGAP2, IRAK3, IRS1, IRS2, ISLR, ITCH, ITFG1, ITGA1, ITGA11, ITGA4, ITGA7, ITGA9, ITGAE, ITGAL, ITGAV, ITGAX, ITGB1, ITGB2, ITGB5, ITGB6, ITIH5, ITK, ITM2B, ITPK1, ITPKB, ITPKC, ITPR1, ITPR2, ITSN1, IWS1, IZUMO4, JAK1, JAK2, JAML, JARID2, JDP2, JMJD1C, JMY, JPH2, JSRP1, JUN, JUNB, JUND, KALRN, KANK1, KANK3, KANSL1, KANSL1L, KANTR, KAT2B, KAZN, KBTBD12, KCNA7, KCNB2, KCND2, KCNIP2, KCNIP4, KCNMA1, KCNN2, KCNN3, KCNQ1, KCNQ5, KCNT2, KCTD20, KDM6B, KDM7A, KDR, KHDRBS3, KIAA1217, KIAA1958, KIF13A, KIF26B, KIF3A, KIF5B, KLF12, KLF4, KLF6, KLF7, KLF9, KLHL24, KLHL29, KLHL31, KLKB1, KLRC4-KLRK1, KLRF1, KMT2B, KMT2D, KMT2E, KNOP1, KXD1, KYNU, LAMA2, LAMA4, LAMA5, LAMB2, LAMC1, LAMP1, LAPTM4A, LAPTM5, LARGE1, LARP4, LARS1, LATS1, LATS2, LBP, LCK, LCORL, LCP1, LCP2, LDB2, LDB3, LDLR, LDLRAD4, LENG8, LEPR, LEPROTL1, LGALS1, LGALS3BP, LGR4, LHFPL6, LHX6, LIAS, LIMA1, LIMCH1, LIMS1, LIMS2, LIPE, LITAF, LMCD1, LMNA, LMO3, LMTK2, LONRF3, LOX, LPAR1, LPGAT1, LPIN1, LPL, LPP, LPXN, LRBA, LRIG1, LRMDA, LRP1, LRP1B, LRRC1, LRRC2, LRRC38, LRRC39, LRRC3B, LRRC40, LRRC4C, LRRC66, LRRC8B, LRRFIP1, LSAMP, LSMEM1, LSP1, LTB, LTB4R, LTBP2, LTBP3, LTBP4, LTN1, LTV1, LUC7L, LUC7L3, LUM, LUZP1, LYPLA2, LYST, LYZ, LZIC, MACF1, MACO1, MACROD2, MAF, MAFF, MAFK, MAGI1, MAGI2, MALL, MALSU1, MALT1, MAMDC2, MAML2, MAN1A1, MAN2B1, MAOB, MAP1B, MAP3K1, MAP3K2, MAP3K5, MAP3K8, MAP4, MAP4K3, MAPK10, MAPK12, MAPK8, MAPRE2, MAPT, MARCHF3, MARCKS, MAST4, MB, MBNL1, MBNL2, MBP, MBTPS1, MCCC2, MCEE, MCL1, MCOLN2, MCTP1, MCTS1, MDFIC, MDN1, ME1, MECOM, MECP2, MED13L, MEDAG, MEF2A, MEF2C, MEGF10, MEIS1, MEIS2, MEOX1, MEOX2, MEST, MET, METRNL, MFAP4, MFAP5, MFGE8, MFSD8, MGA, MGAT4A, MGME1, MGP, MGST1, MIA2, MIB1, MICAL3, MICU1, MIDN, MIOS, MITF, MKLN1, MKRN3, MLF1, MLIP, MLKL, MLLT3, MLX, MLXIP, MLXIPL, MMP19, MMP2, MN1, MOB3A, MOB4, MOCS2, MORF4L2, MPHOSPH8, MPP7, MRC2, MRLN, MRPL15, MRPS27, MRTFA, MRTFB, MS4A4E, MS4A6A, MSH3, MSI2, MSL2, MSL3, MSN, MSRB3, MT2A, MTMR10, MTMR14, MTMR3, MTNAP1, MTSS1, MXD4, MXI1, MXRA8, MYADM, MYBL1, MYBPC1, MYBPC2, MYCBP2, MYH1, MYH10, MYH2, MYH7, MYH7B, MYH9, MYL1, MYL11, MYLIP, MYLK2, MYLK4, MYO18A, MYO18B, MYO1E, MYO1F, MYO5A, MYOM1, MYOM2, MYOM3, MYOT, MYOZ3, MYPN, MYPOP, MYRIP, N4BP2L2, NAALADL2, NAB1, NABP1, NALF1, NAMPT, NAP1L4, NAV1, NAV2, NAV3, NBEA, NBEAL1, NBL1, NBPF10, NCALD, NCDN, NCK2, NCKAP1L, NCOA1, NCOA2, NCOA3, NCOA6, NCOA7, NDC80, NDEL1, NDFIP2, NDRG1, NDRG2, NDUFS4, NEB, NEBL, NECTIN2, NEDD4, NEDD4L, NEDD9, NEGR1, NEK7, NEMF, NEO1, NET1, NEXN, NFATC2, NFATC3, NFE2L2, NFE2L3, NFIA, NFIB, NFIL3, NFIX, NFKB1, NFU1, NFYB, NFYC, NHLRC2, NHS, NIBAN1, NID1, NIPBL, NIPSNAP2, NKAIN2, NKTR, NLK, NLRC5, NLRP3, NMNAT3, NNMT, NNT, NOAZFP, NOC3L, NOC4L, NOCT, NOS1, NOS3, NOSTRIN, NOVA1, NOX4, NPAS2, NPPC, NPRL2, NR2F2, NR3C1, NR3C2, NR4A1, NR4A3, NR5A2, NRAP, NRG1, NRG2, NRG3, NRIP1, NRP1, NRXN1, NRXN3, NSMCE1, NSMCE2, NSRP1, NSUN6, NT5C2, NT5DC1, NTN1, NTRK2, NUAK1, NUP107, NUP37, NUP98, NWD2, NXN, NXPE3, OBSCN, OGA, OGT, OLFML2A, OOEP, OPTN, OSBPL3, OSBPL6, OSBPL8, OSBPL9, OSMR, OSTF1, OXNAD1, P4HA1, PABPC1, PAFAH1B2, PAG1, PAK1, PAK2, PALLD, PALM2AKAP2, PALMD, PALS1, PAM, PAMR1, PAN3, PANX1, PARD3, PARD3B, PARP1, PARP14, PARP15, PARP8, PATJ, PBX1, PBX4, PBXIP1, PC, PCCA, PCDH15, PCDH18, PCDH7, PCDH9, PCED1B, PCMTD1, PCNX1, PCOLCE2, PCSK5, PCSK6, PDCD10, PDCD4, PDE10A, PDE3B, PDE4A, PDE4B, PDE4D, PDE4DIP, PDE7A, PDE7B, PDGFC, PDGFRA, PDGFRB, PDK4, PDLIM1, PDLIM3, PDLIM5, PDZD11, PDZD2, PDZRN3, PDZRN4, PEAK1, PEBP4, PECAM1, PECR, PELI1, PER1, PFKFB1, PFKFB3, PFKM, PGAP1, PGCKA1, PGD, PGGT1B, PGM1, PGM5, PHACTR2, PHAF1, PHC3, PHF1, PHF20, PHF21A, PHIP, PHKA2, PHKG1, PHLDA1, PHLDB1, PHLDB2, PHTF2, PI16, PICALM, PID1, PIGP, PIGT, PIK3C2A, PIK3C2B, PIK3CD, PIK3CG, PIK3R1, PIK3R5, PIM2, PIP4K2A, PITPNB, PITPNC1, PJVK, PKD1L2, PKIG, PKN2, PKP4, PLA2G2A, PLA2G4C, PLAAT3, PLAC8, PLAC9, PLAGL1, PLAUR, PLCB1, PLCB4, PLCD4, PLCL1, PLCL2, PLEK, PLEKHA2, PLEKHA4, PLEKHA5, PLEKHG1, PLEKHH3, PLIN1, PLIN4, PLIN5, PLN, PLOD2, PLPP1, PLPP3, PLPP7, PLS3, PLSCR1, PLSCR4, PLVAP, PLXDC2, PLXNA2, PLXNA4, PM20D1, PM20D2, PMP22, PMPCB, PMS2, PMVK, PNISR, PNP, PNPLA2, PNPLA7, PNRC1, PODN, PODXL, POLB, POLL, POLR1A, POLR3F, POLRMT, POM121, POMGNT1, POR, PPA1, PPA2, PPARG, PPFIA4, PPFIBP1, PPL, PPM1K, PPM1L, PPP1CB, PPP1R12B, PPP1R13B, PPP1R14C, PPP1R16B, PPP1R3A, PPP1R9A, PPP2R1A, PPP2R1B, PPP2R2B, PPP2R5A, PPP2R5B, PPP2R5C, PPP3CA, PPP6R3, PPTC7, PRDM1, PRDM4, PRELP, PREX1, PREX2, PRG4, PRKAA2, PRKAB2, PRKAR2B, PRKCA, PRKCB, PRKCH, PRKCQ, PRKG1, PRKN, PRKX, PRMT9, PRNP, PROCR, PRR12, PRR16, PRRX1, PRSS23, PRUNE2, PSAP, PSD3, PSMB1, PSMB7, PSME4, PSPC1, PSTPIP2, PTBP2, PTEN, PTGER3, PTGER4, PTGES, PTGIS, PTK2, PTP4A3, PTPA, PTPN1, PTPN12, PTPN13, PTPN14, PTPN22, PTPN7, PTPRA, PTPRB, PTPRC, PTPRD, PTPRE, PTPRF, PTPRG, PTPRJ, PTPRK, PTPRM, PTPRS, PWWP2A, PXDN, PYGM, PYGO1, PYHIN1, PYROXD1, QKI, QTMAN, R3HDM2, RAB11FIP1, RAB12, RAB1A, RAB27A, RAB30, RAB7A, RABAC1, RABGAP1, RABGAP1L, RAI14, RALGAPA2, RAMP2, RAMP3, RANBP2, RAP1B, RAP1GDS1, RAPGEF1, RAPGEF2, RAPGEF4, RAPGEF5, RAPH1, RARA, RASA2, RASA3, RASAL2, RASAL3, RASD1, RASGEF1B, RASGRF2, RASGRP1, RASGRP2, RASGRP3, RASIP1, RASSF5, RASSF8, RBFOX1, RBFOX2, RBM23, RBM24, RBM39, RBM6, RBMS1, RBMS2, RBPJ, RBPMS, RBX1, RCAN1, RCAN2, RCL1, RCOR3, REL, RELL1, RERE, RESF1, REV3L, RFTN1, RFX2, RFX3, RFX7, RGL1, RGS6, RGSL1, RHCG, RHOA, RHOBTB1, RHOBTB3, RHOH, RHOJ, RHOQ, RICTOR, RIF1, RIPOR2, RMI1, RND1, RND3, RNF122, RNF144B, RNF145, RNF149, RNF150, RNF157, RNF19A, RNF217, RNF38, RNPS1, ROBO1, ROBO2, ROCK2, RORA, RPA1, RPAIN, RPRD1A, RPRD2, RRAS2, RRN3, RTKN2, RTN2, RTN3, RTN4, RTN4IP1, RTN4RL2, RUFY3, RUNX1, RUNX1T1, RUNX3, RXRA, RYBP, RYR1, RYR3, S100A10, S100A11, S100A13, S100A4, S100A6, SAMD4A, SAMM50, SAMSN1, SAP130, SAR1B, SARAF, SASH1, SAT1, SBF2, SBK1, SC5D, SCAF11, SCARA5, SCMH1, SCML4, SCN1B, SCP2, SDC2, SDCBP, SDK1, SEC14L1, SELE, SELENOM, SELENOO, SELENOP, SELL, SEMA3A, SEMA3C, SEMA4D, SEMA6A, SEPTIN11, SEPTIN3, SEPTIN6, SERF2, SERGEF, SERINC5, SERPINB1, SERPINB9, SERPINE1, SERPINF1, SERPING1, SESN1, SESN3, SESTD1, SETBP1, SETDB1, SFMBT2, SFRP2, SFTPD, SFXN1, SFXN2, SGCD, SGCG, SGCZ, SGMS2, SGPP1, SGTB, SH2D1B, SH2D3C, SH3BGRL3, SH3D19, SH3GLB1, SH3KBP1, SH3PXD2B, SH3RF2, SH3RF3, SHANK3, SIDT1, SIK2, SIK3, SIPA1L1, SIPA1L3, SKAP1, SKI, SKIC3, SKIL, SLA, SLAMF6, SLC14A2, SLC16A7, SLC19A2, SLC19A3, SLC1A3, SLC20A2, SLC22A23, SLC25A12, SLC25A4, SLC27A1, SLC2A3, SLC2A6, SLC30A5, SLC35D1, SLC36A2, SLC38A1, SLC38A2, SLC39A14, SLC39A9, SLC46A3, SLC4A7, SLC7A6, SLC8A1, SLC9B2, SLCO2A1, SLCO4A1, SLCO5A1, SLFN12L, SLFN5, SLIT2, SLIT3, SLTM, SMAD3, SMAD6, SMAP2, SMC5, SMCHD1, SMPX, SMTNL1, SMTNL2, SMURF2, SMYD2, SMYD3, SNCA, SNED1, SNTA1, SNTB1, SNTG2, SNX1, SNX21, SNX8, SNX9, SOBP, SOCS1, SOD3, SORBS1, SORCS1, SORL1, SORT1, SOS1, SOX5, SOX6, SOX9, SP100, SPAG16, SPAG9, SPARC, SPARCL1, SPEG, SPEN, SPIRE1, SPNS2, SPOCK2, SPON2, SPOP, SPPL2A, SPRED1, SPSB1, SPTB, SPTBN1, SQSTM1, SRD5A3, SRGAP1, SRGN, SRPX, SRPX2, SRRM2, SRSF11, SRSF4, SSBP2, SSBP3, SSH1, SSH2, ST13, ST3GAL6, ST6GAL1, ST6GALNAC3, ST8SIA6, STAC3, STAG1, STAMBP, STARD13, STARD9, STAT3, STAT4, STAU2, STIM2, STK10, STK17B, STK25, STK3, STK32B, STK38L, STK4, STK40, STOM, STON2, STOX2, STRA6, STRN3, STX12, STX7, STXBP6, SULF1, SULF2, SUPT20H, SUPT7L, SUSD6, SVEP1, SVIL, SWAP70, SYAP1, SYNE1, SYNE2, SYNE3, SYNJ2, SYNM, SYNPO, SYNPO2, SYPL2, SYT15, SYTL2, SYTL3, TACC1, TACC2, TACR1, TAF1C, TAF1D, TAGLN2, TAL1, TAMALIN, TANC1, TANC2, TANK, TAOK3, TAX1BP3, TBC1D1, TBC1D10C, TBC1D12, TBC1D15, TBC1D22B, TBC1D4, TBC1D5, TBC1D7, TBC1D9, TBX15, TC2N, TCAP, TCEA3, TCF12, TCF20, TCF4, TCF7, TCF7L2, TCP11L2, TDRKH, TEAD1, TEAD4, TEK, TENM3, TENM4, TENT5A, TENT5C, TESPA1, TET2, TFAP4, TFDP1, TFIP11, TFPI, TFRC, TGFB1, TGFB2, TGFBR2, TGFBR3, TGM2, THBS1, THBS2, THEMIS, THOC6, THOC7, THRB, THSD7A, THY1, TIAM1, TIMP1, TIMP2, TIMP3, TIMP4, TIPARP, TLE5, TLL1, TLN2, TM4SF1, TMBIM6, TMC6, TMC8, TMED5, TMEM131, TMEM131L, TMEM132C, TMEM132D, TMEM135, TMEM154, TMEM156, TMEM165, TMEM186, TMEM209, TMEM255B, TMEM266, TMEM38A, TMEM38B, TMEM65, TMEM71, TMEM94, TMLHE, TMSB10, TMSB4X, TMT1A, TMTC1, TNFAIP3, TNFAIP6, TNFAIP8, TNFRSF10B, TNFRSF10D, TNFRSF1B, TNFRSF25, TNFSF10, TNFSF8, TNIK, TNKS2, TNNC1, TNNC2, TNNI1, TNNI2, TNNT1, TNNT3, TNRC6B, TNS1, TNXB, TOB1, TOB2, TOMM34, TOP2B, TOX, TP53BP2, TP63, TPD52L1, TPM1, TPM2, TPM3, TPM4, TPO, TPPP3, TPR, TPST1, TPT1, TRA2A, TRA2B, TRAF1, TRAF3IP3, TRAF6, TRAK1, TRAT1, TRDN, TRERF1, TRHDE, TRIM32, TRIM33, TRIM54, TRIM55, TRIM60, TRIM63, TRIM69, TRIO, TRIP12, TRMT13, TRPS1, TRUB1, TSC22D1, TSC22D2, TSC22D3, TSEN15, TSHZ2, TSN, TSPAN4, TTC13, TTC28, TTC3, TTN, TTYH3, TUBB, TUBB6, TUSC2, TUSC3, TUT4, TWIST2, TXLNA, TXLNG, TXN, TXNIP, TYMP, UACA, UAP1, UBAP1, UBAP2L, UBB, UBC, UBE2D1, UBE2D3, UBE2E2, UBE2G1, UBE2H, UBE2Z, UBE3C, UBE4B, UBR1, UBR2, UBR3, UBR4, UBR5, UCP2, UGCG, UGDH, UGP2, ULK4, UNC13B, UNC13C, UNC5C, UNC93B1, UQCC3, UQCRC2, USH2A, USP12, USP13, USP15, USP24, USP36, USP37, USP40, USP47, USP53, USP9X, UST, UTRN, UTY, UVRAG, VASN, VAV1, VAV3, VCAM1, VCAN, VCL, VDAC1, VEGFC, VEGFD, VEZT, VIM, VIT, VKORC1L1, VMP1, VPS13A, VPS13B, VPS13C, VPS35, VPS37B, VPS45, VTI1A, VWA8, VWF, WARS1, WDPCP, WDR26, WDR3, WDR43, WDR45B, WDR5, WDR7, WIPF1, WIPF3, WNK1, WNK2, WNT9A, WSB1, WTAP, WWOX, WWP1, WWTR1, XIRP2, XPO1, XYLT1, YAF2, YAP1, YBX3, YPEL2, YPEL3, YTHDC2, YWHAG, YWHAZ, ZAP70, ZBED4, ZBTB16, ZBTB18, ZBTB2, ZBTB20, ZBTB7B, ZC3H3, ZC3HAV1, ZCCHC2, ZCCHC4, ZCCHC8, ZDHHC18, ZEB1, ZEB2, ZFAND3, ZFAND6, ZFC3H1, ZFHX3, ZFHX4, ZFP36, ZFP36L1, ZFP36L2, ZFPM2, ZFYVE19, ZHX2, ZMYM4, ZNF10, ZNF141, ZNF146, ZNF148, ZNF154, ZNF160, ZNF219, ZNF227, ZNF230, ZNF280D, ZNF318, ZNF326, ZNF331, ZNF346, ZNF385A, ZNF385B, ZNF385D, ZNF429, ZNF451, ZNF460, ZNF462, ZNF521, ZNF556, ZNF567, ZNF573, ZNF586, ZNF608, ZNF621, ZNF638, ZNF639, ZNF641, ZNF644, ZNF678, ZNF680, ZNF764, ZNF780B, ZNF800, ZNF827, ZNF831, ZNF845, ZNF891, ZNF91, ZNRF1, ZNRF2, ZRANB2, ZSWIM6, ZSWIM7

Column: 41467_2023_36983_MOESM4_ESM.xlsx-08_Vijay_et_al-gene
Caption: a meta-map, we first defined cell clusters by processing all datasets individually using Seurat v4.**1**  Supplementary Data 1
Genes (873): A2M, ABI3BP, ABRACL, ACAP1, ACKR1, ACP5, ACTA2, ACTB, ACTG1, ACTG2, ACTR3, ADA2, ADAMTS1, ADAMTS4, ADAMTS9, ADGRF5, ADGRL4, ADH1B, ADIRF, AEBP1, AHNAK, AIF1, AKAP12, AKAP13, ALCAM, ALDH1A3, ALDOA, ALOX5AP, ANGPTL4, ANKRD28, ANXA1, ANXA2, ANXA3, ANXA4, ANXA5, AP1S2, AP2S1, APLP2, APOBEC3A, APOC1, APOD, APOE, APOLD1, AQP1, AREG, ARHGDIB, ARID5B, ARL4C, ARPC1A, ARPC1B, ARPC2, ARPC3, ARPC5, ASAH1, ATF3, ATOX1, ATP1B1, ATP1B3, ATP2B1, ATP5F1E, ATP5MC1, ATP5MC2, ATP5MC3, ATP5MF, ATP5MG, ATP5MJ, ATP5PF, ATP6AP2, ATP6V0B, ATP6V1F, ATP6V1G1, B2M, BANK1, BASP1, BBLN, BCAP31, BCL2A1, BGN, BID, BIRC3, BLVRB, BMPR2, BRI3, BST2, BTF3, BTG1, BTG2, BTNL9, C11orf96, C12orf57, C12orf75, C1QA, C1QB, C1QC, C1QTNF3, C1R, C1S, C1orf162, C1orf54, C2CD4B, C3, C5AR1, C7, CA4, CALD1, CALM1, CALM2, CALM3, CALR, CALU, CANX, CAP1, CAPG, CARD16, CAV1, CAV2, CAVIN1, CAVIN2, CAVIN3, CCDC80, CCDC88A, CCL19, CCL2, CCL20, CCL3, CCL3L3, CCL4, CCL4L2, CCL5, CCL8, CCN1, CCN2, CCN5, CCNH, CCNL1, CCT8, CD14, CD151, CD163, CD164, CD1C, CD2, CD247, CD248, CD300LG, CD34, CD36, CD37, CD3D, CD3E, CD44, CD48, CD52, CD55, CD59, CD63, CD68, CD69, CD7, CD74, CD79A, CD79B, CD81, CD83, CD86, CD9, CD93, CD99, CDC37, CDKN1A, CEBPB, CEBPD, CFD, CFH, CFL1, CFP, CHI3L1, CHIT1, CHMP1B, CILP, CIRBP, CKLF, CKS2, CLDN5, CLEC10A, CLEC12A, CLEC7A, CLEC9A, CLIC1, CLU, CMC1, CMTM6, CNN3, COL15A1, COL18A1, COL1A1, COL1A2, COL3A1, COL4A1, COL4A2, COL5A1, COL5A2, COL6A1, COL6A2, COL6A3, COMMD6, CORO1A, COTL1, COX4I1, COX4I2, COX5B, COX6B1, COX7A1, COX7A2, COX7B, COX7C, COX8A, COXFA4, COXFA4L2, COXFA4L3, CPE, CPM, CPNE3, CPVL, CREM, CRIP1, CRIP2, CRYAB, CSF3, CSRP1, CST3, CST7, CSTA, CSTB, CTHRC1, CTSB, CTSC, CTSD, CTSH, CTSK, CTSL, CTSS, CTSW, CTSZ, CX3CL1, CXCL12, CXCL14, CXCL16, CXCL2, CXCL3, CXCL8, CXCR4, CYB5A, CYBA, CYBRD1, CYCS, CYP1B1, CYRIB, CYSTM1, CYTIP, DAB2, DBI, DBN1, DCN, DDAH2, DDX5, DEFB1, DEPP1, DIPK2B, DNAJB1, DNAJC27, DNASE1L3, DPT, DSTN, DUSP1, DUSP2, DUSP4, DYNLL1, ECM1, ECRG4, EDF1, EEF1A1, EEF1B2, EEF1D, EEF2, EFEMP1, EGFL7, EGR1, EID1, EIF1, EIF3E, EIF3F, EIF3H, EIF3K, EIF4G2, EIF5A, ELN, EMP1, EMP3, ENG, ENO1, ENSA, EPAS1, EPB41L2, EREG, ERP29, ESAM, ETS2, EZR, F13A1, FABP3, FABP4, FABP5, FAM107A, FAM3C, FAU, FBLN1, FBLN2, FBN1, FBP1, FCER1A, FCER1G, FCGBP, FCGR2A, FCGR2B, FCGR3A, FCGRT, FCN1, FDX1, FGF7, FGFBP2, FGL2, FHL1, FKBP1A, FKBP2, FN1, FOLR2, FOS, FOSB, FSTL1, FTH1, FTL, FXYD1, FXYD5, FYB1, G0S2, GADD45B, GAPDH, GIMAP7, GJA1, GLIPR1, GLIPR2, GLUL, GM2A, GMFG, GNAQ, GNG11, GNG5, GNLY, GPC3, GPIHBP1, GPNMB, GPR183, GPSM3, GPX1, GPX3, GPX4, GRN, GSN, GSTO1, GSTP1, GUK1, GZMA, GZMB, GZMH, GZMK, GZMM, H2AZ1, H3-3A, H3-3B, HCST, HERPUD1, HES1, HES4, HIGD1B, HINT1, HLA-A, HLA-B, HLA-C, HLA-DMA, HLA-DMB, HLA-DPA1, HLA-DPB1, HLA-DQA1, HLA-DQA2, HLA-DQB1, HLA-DRA, HLA-DRB1, HLA-DRB5, HLA-E, HMGB1, HMGN1, HMGN2, HNRNPA1, HOPX, HSP90AA1, HSP90AB1, HSP90B1, HSPA1A, HSPA1B, HSPA8, HSPB1, HSPG2, HTRA1, HTRA3, HYAL2, ICAM1, ICAM2, ID1, ID2, ID3, IER3, IFI16, IFI27, IFI30, IFITM2, IFITM3, IGF2, IGFBP3, IGFBP4, IGFBP5, IGFBP6, IGFBP7, IGSF6, IL1B, IL1R2, IL1RN, IL32, IL33, IL6, IL6ST, IL7R, INSIG1, IRF1, IRF8, ISG15, ISG20, ISLR, ITGA6, ITGB1, ITGB2, ITIH5, ITM2A, ITM2B, JAM2, JAML, JCHAIN, JPT1, JUN, JUNB, JUND, KCTD12, KDELR2, KIF25, KLF4, KLF6, KLRB1, KLRD1, KLRF1, KTN1, LAMA4, LAMP1, LAMTOR2, LAPTM4A, LAPTM5, LBH, LCP1, LDB2, LDHA, LDHB, LEPROTL1, LGALS1, LGALS2, LGALS3, LGALS9, LGMN, LHFPL6, LIFR, LILRB2, LILRB5, LIMA1, LIMD2, LIMS1, LIPA, LITAF, LMCD1, LMNA, LMO4, LMOD1, LPAR6, LPL, LPP, LRP1, LRRFIP1, LSP1, LST1, LTB, LUM, LY6E, LY96, LYPD2, LYVE1, LYZ, MACROH2A1, MAFB, MAP1B, MAP3K8, MARCKS, MARCO, MATK, MCAM, MCL1, MEST, MFAP4, MFAP5, MFGE8, MFSD1, MFSD12, MGLL, MGP, MGST1, MGST2, MGST3, MIDN, MMP19, MMP2, MMP9, MNDA, MRC1, MRC2, MRPL33, MRPS6, MS4A1, MS4A4A, MS4A6A, MS4A7, MSR1, MT1A, MT1E, MT1F, MT1G, MT1H, MT1M, MT1X, MT2A, MXD1, MYC, MYDGF, MYH11, MYH9, MYL12A, MYL12B, MYL6, MYL9, MYLK, MYOC, NACA, NAMPT, NAP1L1, NCEH1, NCOR2, NDRG1, NDRG2, NDUFB10, NDUFB2, NDUFB7, NDUFB9, NDUFV2, NEDD9, NEXN, NFKBIA, NFKBID, NFKBIZ, NHERF2, NKG7, NLRP3, NNMT, NNT, NOP10, NOPCHAP1, NOSIP, NOTCH3, NPC2, NPDC1, NPL, NPM1, NR4A2, NR4A3, NRN1, NTRK2, NUP214, NUPR1, OAZ1, OAZ2, OLR1, OSR2, P4HB, PABPC1, PALMD, PARK7, PCOLCE, PCOLCE2, PDE4B, PDIA6, PDK4, PDLIM1, PECAM1, PFDN5, PFN1, PGK1, PHLDA1, PHLDA2, PHPT1, PI16, PILRA, PKM, PLA2G2A, PLA2G7, PLAC8, PLAC9, PLAUR, PLD3, PLEK, PLIN2, PLN, PLP2, PLTP, PLVAP, PMAIP1, PMP22, PNRC1, POLE4, POLR2L, POMP, POSTN, PPA1, PPIA, PPIB, PPIC, PPP1R14A, PPP2R5C, PPT1, PRCP, PRDX1, PRDX6, PRELID1, PRF1, PRG4, PROCR, PRSS23, PRXL2A, PSAP, PSMA4, PSMA7, PTGDS, PTGIS, PTGS2, PTMA, PTPRC, PTPRE, PYCARD, RAB11A, RAB11FIP1, RAB1A, RABAC1, RAC1, RAC2, RACK1, RAMP2, RAMP3, RAN, RARRES2, RASD1, RBP7, RCAN1, RCAN2, REL, RERGL, RGCC, RGS1, RGS10, RGS16, RGS2, RGS5, RHOA, RHOB, RHOC, RILPL2, RNASE1, RNASE6, RNASET2, RNF144B, RORA, RTN4, S100A10, S100A11, S100A12, S100A13, S100A16, S100A4, S100A6, S100A8, S100A9, S100B, SAMSN1, SARAF, SAT1, SCARA5, SCARB2, SDC2, SDCBP, SDS, SEC61B, SEC61G, SELE, SELENOK, SELENOM, SELENOP, SELENOW, SEMA3C, SEPTIN7, SERF2, SERPINA1, SERPINB1, SERPINE1, SERPINF1, SERPING1, SERTAD1, SFRP4, SGK1, SH3BGRL, SH3BGRL3, SKP1, SLC25A25, SLC25A5, SLC25A6, SLC2A3, SLC39A8, SLC5A3, SLIT3, SLPI, SMIM14, SNCG, SNX10, SNX3, SOCS3, SOD1, SOD2, SOD3, SORBS2, SOX17, SPARC, SPARCL1, SPCS2, SPON2, SPP1, SPRY1, SPTBN1, SRGN, SRI, SRP14, SRPX, SRSF5, SSR3, SSR4, STAB1, STEAP4, STK17B, STK4, STMN1, STOM, STXBP2, SUB1, SYAP1, TACC1, TAGLN, TAGLN2, TCF4, TESC, TFPI2, TFRC, TGFBI, TGFBR3, THBD, THBS4, THY1, TIMP1, TIMP2, TIMP3, TIMP4, TM4SF1, TM4SF18, TM4SF19, TMBIM6, TMED10, TMEM59, TMSB10, TMSB4X, TNC, TNFAIP3, TNFAIP6, TNFRSF12A, TNFSF10, TNFSF13B, TNXB, TOMM7, TPI1, TPM1, TPM2, TPM3, TPM4, TPPP3, TPT1, TREM2, TSC22D1, TSC22D3, TSHZ2, TSPAN13, TSPAN7, TSPO, TUBA1A, TUBA1B, TUBA4A, TUBB, TXN, TXNDC17, TXNIP, TYMP, TYROBP, UAP1, UBA52, UBB, UBC, UCP2, UGDH, UPF2, UQCR10, UQCR11, UQCRB, UQCRQ, UXT, VAMP5, VAMP8, VCAM1, VCAN, VDAC1, VIM, VKORC1, VMO1, VPS29, VSIG4, VSIR, VWF, WDFY4, WDR1, YBX1, YBX3, YPEL5, ZEB2, ZFAND5, ZFP36, ZFP36L1, ZNF331
